Paper: PMC6957513
Source: Rummagene, which extracts columns of genes from supplementary tables. Genes are given as human symbols even where the study used another organism, and not in the table's order.

Column: 41598_2019_57072_MOESM1_ESM.docx-4-Gene
Caption: allele frequencies for associations with FPG (in discovery phase) are presented in Supplementary Table **S1**  Supplementary Material
Genes (20): COX7B2, CTNNB1, DLL1, DTNB, DUSP9, DVL1, EPB41L3, GABRA2, GABRA4, GABRG1, HNF4A, JAG1, JAZF1, KCNQ1, KCTD8, KIF12, MLXIP, PRKD1, TCF7L2, WFS1
